Source: Rummagene, which extracts columns of genes from supplementary tables. Genes are given as human symbols even where the study used another organism, and not in the table's order.

Genes (526): A1CF ABCB7 ABCG8 ABHD15 ABHD18 ABHD2 ACKR5 ACOT9 ACOX1 ACSL6 ADIPOR2 AGA AGMAT AGO3 AGTPBP1 AHI1 AIFM2 AKIRIN1 ALDOA AMD1 AMOTL2 ANKFY1 ANKRD65 ANKS4B ANO7 APEX2 APOH ARHGAP29 ARK2C ARRB2 ARSL AS3MT ASB16 ASB8 ATAD2B ATCAY ATP13A3 ATP1B3 ATP2B1 ATP9A BBS5 BCAS4 BCL11B BDP1 BHMT2 BIRC5 BMP8B BTN3A2 C14orf119 C15orf40 C18orf32 C2CD4B CACYBP CALCOCO2 CAMK1D CAMK4 CAPZA2 CARHSP1 CAST CAVIN1 CBL CBX5 CCDC198 CCDC30 CCR6 CCS CD96 CDC14B CDIPT CDK2 CDS2 CENPM CEP104 CEP135 CEP20 CEP72 CFAP418 CFAP68 CISH CNKSR3 CNNM2 CNPPD1 CNST COA8 COL4A4 COL9A2 CORO2A COX19 CPT1A CRCP CREB1 CRISPLD2 CSNK1E CTNS CWC25 CXCR4 CXorf38 CYB5A CYCS CYTIP DCPH1 DCTN5 DDI2 DDOST DEGS1 DGCR6L DHTKD1 DIS3 DIS3L DNAAF10 DNAAF3 DNAJB13 DNAJB4 DNAL1 DNASE2 DPP9 DPYSL5 DRAXIN DSN1 DSTYK ECHDC3 EFCAB11 EGR2 EIF2B2 ELK1 ELOB EMC3 EMC7 EMP2 ENTPD4 EP300 EPHB2 EREG ESR2 ETV3 EXO5 EZH2 F2R F2RL1 FAAP24 FAHD1 FAM13B FAM185A FAM241A FAM89A FAXC FBXO47 FFAR4 FGD6 FHDC1 FKBP9 FLT3 FOXK1 FOXRED2 FRAT2 FXYD5 GAN GATAD2B GATD3 GGA2 GJC1 GJD3 GK5 GMEB1 GNB5 GNE GOLGA2 GOSR1 GPBP1 GPN2 GPR137B GPRIN3 GRM6 GTF2H2 GTF2H2C GTF2H3 H2BC11 HAS2 HAUS2 HIF1AN HILPDA HIP1 HMGB1 HOOK3 HS3ST1 HSPA4L HYPK ICA1L INTS7 INTU IP6K2 IRAK4 ISCA2 ISG20L2 ISY1 JDP2 KANSL3 KCNK3 KCNK5 KCTD20 KIAA0930 KIAA1549 KIF3A KLHL21 KLHL27 KLHL7 KPNA6 KRABD4 LAIR1 LAT2 LCTL LDHD LEAP2 LGSN LIPG LMTK2 LNPK LRIF1 LRRC15 LRRC27 LRRC58 LRRD1 LTBP2 LY6G5B LYRM7 MAN2B2 MANEAL MAPK13 MASTL MBD1 MBD6 MCTS1 MEAK7 MED16 METTL21A METTL8 MFSD11 MFSD2A MICA MIPOL1 MIS18A MIXL1 MLN MMAB MMP14 MMUT MON1B MPPE1 MRPL37 MRPS10 MRPS27 MS4A3 MSANTD3 MSH3 MSRB2 MTMR9 MTRFR MTSS2 MUC4 MYB MYH9 MYLK3 MYO1F N4BP2L2 NANOG NDUFV3 NEK8 NFYA NIPAL1 NKD1 NKX2-1 NME6 NMNAT1 NOL9 NOTCH3 NPHP1 NPHS1 NR2F2 NSUN4 NUDT3 NUGGC OCIAD1 OLAH ORAI2 P2RX7 PAIP2B PAK3 PARD3 PARD6G PCP4L1 PCYT1A PDCD4 PDE6A PDHB PDIA6 PDZD8 PGBD4 PGM2L1 PHF12 PHLDA1 PIAS2 PIGM PIGR PIK3C2A PLAA PLAAT3 PLEKHA2 PLEKHM3 PLPBP PLPP3 PLXDC1 PNPLA3 PNRC1 POFUT1 POLD3 POLQ POLR3A PPIE PPM1A PPP2CB PPP2R3A PRIM1 PRKAB1 PRKCA PROSER2 PRPF38A PRXL2A PSMC1 PTCHD1 PTCHD3 PTGIS PTPN4 PTPRR PURB PWWP2A PXMP4 QRFPR QSOX1 RAB13 RAB21 RAB3IP RABAC1 RABGAP1L RABIF RABL3 RAI1 RANGAP1 RAPGEF6 RBL1 RBM3 RBM41 REL RESF1 RFK RHOH RNF115 RNF157 RNF19B RNF34 RPL14 RPL24 RRP1B RRP36 RTN2 RUNDC1 RUNDC3B RUSF1 S1PR1 S1PR3 SANBR SAR1A SCN2B SCO1 SEC14L4 SENP8 SEPTIN14 SERF2 SERINC1 SERINC3 SGO1 SGTB SH3BP5 SHE SIGLEC11 SIGLEC9 SKIDA1 SLC1A5 SLC25A37 SLC25A44 SLC2A1 SLC33A1 SLC35F5 SLC35F6 SLC35G1 SLC43A2 SLC6A4 SLC7A11 SLFN13 SMIM7 SMUG1 SNX2 SOCS5 SP1 SP2 SPAG16 SPEM1 SPIB SPIC SPPL3 SPRING1 SRCAP SRCIN1 STAC2 STAT1 STAT5B STK11 STX4 SUGT1 SYAP1 SYNJ2BP SYNPO2 SYNPO2L TASL TBC1D16 TBL3 TCN2 TEAD1 TEP1 THAP1 THAP6 TIAL1 TIMM10 TIMM50 TIPE1 TLR10 TLR7 TM4SF5 TMEM127 TMEM134 TMEM174 TMEM33 TMEM50A TMEM92 TMOD2 TMOD3 TNFSF15 TNIP3 TNS4 TOM1 TOR1AIP1 TP53 TPMT TRAF3IP2 TRAPPC10 TRIM35 TRIM65 TRIM72 TRIOBP TRIP11 TRPS1 TRPV2 TRUB2 TSPAN11 TTC31 TTC4 TTLL12 TTPAL TTYH3 TUBB4A TXK UBE2V2 UBOX5 ULK2 USP15 VEGFA VPS53 VXN WDFY2 WDR12 WDR53 WDR77 WDR97 WFDC6 WNT7B WWC1 WWC2 XIAP XKR4 XPNPEP3 XPOT XPR1 XTBD1 YPEL1 ZBED1 ZBTB25 ZBTB7A ZCCHC24 ZEB1 ZFP14 ZHX3 ZMAT3 ZNF207 ZNF257 ZNF347 ZNF350 ZNF426 ZNF454 ZNF460 ZNF514 ZNF551 ZNF573 ZNF578 ZNF582 ZNF626 ZNF665 ZNF682 ZNF699 ZNF7 ZNF70 ZNF708 ZNF786 ZNF844 ZNF878 ZNRD2 ZSCAN2 ZYG11A
Column: Table_6.xlsx-miR_150_5p-Unnamed_1
Caption: let-7a/b and miR-155; CBFB is target of miR-155, and miR-125b ( Table 3 ; **Supplementary Tables 6**)  Click here for additional data file

Genes (1206): AARSD1 AATF ABCB10 ABCB8 ABCC1 ABCF1 ABHD17C ABL1 ABT1 ACACA ACER2 ACOT9 ACP3 ACSL1 ACTA1 ACTB ACTG1 ACTN4 ADCK2 ADCY1 ADGRG1 ADGRL2 ADH5 ADIPOR2 ADNP ADRM1 AFF4 AFG1L AGFG2 AGL AGO1 AGO2 AGO3 AHCTF1 AHCYL1 AHCYL2 AHR AIDA AK4 AKAP8 AKR1A1 AKT2 ALDH7A1 ALG3 AMD1 AMPH ANAPC1 ANKRD17 ANKRD46 ANKRD52 ANKZF1 ANP32E ANTXR1 ANXA8 ANXA8L1 AP1S1 AP3M1 APPL1 APRT AQP6 AR ARCN1 AREL1 ARFIP2 ARHGAP17 ARHGAP26 ARHGEF5 ARID3A ARID3B ARIH1 ARL15 ARL6IP1 ARL8B ARPP19 ASCC3 ASIC1 ASPA ASPNAT ASPSCR1 ATAD3B ATE1 ATG12 ATG4B ATG9A ATOX1 ATP1A1 ATP2A2 ATP6V0A1 ATP6V1F ATP6V1G1 ATXN1L ATXN2 ATXN2L ATXN7L3 ATXN7L3B AUP1 AURKA AURKB BACH1 BAG5 BAG6 BAHD1 BAZ1A BAZ1B BAZ2A BBS7 BCAS4 BCAT1 BCL7A BCOR BCORL1 BEND4 BFSP1 BGLAP BIRC5 BIRC6 BMP7 BNIP3L BRD2 BRI3BP BRPF1 BRPF3 BTBD9 BTG2 BZW1 BZW2 C11orf52 C19orf47 C19orf53 C1GALT1 C1RL C1orf21 C1orf210 C5orf15 C5orf24 C6orf62 CA12 CACNG8 CALCOCO2 CALU CAPG CARHSP1 CASTOR2 CBFB CBX5 CBX6 CCDC134 CCDC186 CCDC71 CCNA2 CCNB1 CCNB2 CCND1 CCND2 CCND3 CCNF CCNG1 CCNJ CCNK CCNT2 CCNY CD151 CD2BP2 CD59 CD81 CD99 CDC25A CDC34 CDCA7 CDCA8 CDIPT CDK6 CDKAL1 CDKN1A CDKN1B CDV3 CELF1 CEMIP2 CENPB CENPV CEP120 CEP126 CEP135 CHAF1A CHD1 CHD3 CHD4 CHD7 CHMP2A CHMP3 CHPF2 CHRAC1 CHTOP CIAO1 CIAO2A CIZ1 CKAP2 CKB CKS2 CLCA2 CLDN12 CLINT1 CLPX CLUH CMC1 CNDP2 CNNM3 CNOT1 CNOT2 COIL COL3A1 COL8A1 COLEC12 COMMD9 COPG1 COPS2 COX6B1 COX7B CPA4 CPEB1 CPEB3 CPED1 CPSF1 CPTP CRKL CRX CRY2 CS CSNK1D CSNK2A1 CTBP2 CTCF CTHRC1 CTPS1 CTR9 CUL1 CUL2 CUL3 CUX1 CXCL8 CYP1A2 CYP2J2 CYRIB CYSTM1 DAB2IP DBNDD2 DBNL DCAF7 DCD DCTD DCTPP1 DDX10 DDX17 DDX18 DDX20 DDX21 DDX28 DDX41 DDX49 DEDD DELE1 DENND4B DENR DFFA DHTKD1 DHX16 DHX33 DHX57 DHX9 DIABLO DIAPH1 DICER1 DISC1 DLAT DLC1 DMD DNA2 DNAAF5 DNAH9 DNAJC1 DNAJC11 DNAJC28 DNAJC8 DNAL1 DNM3 DNMBP DOCK5 DPF2 DPYSL5 DRAXIN DRG2 DSG2 DSP DTX3L DUSP1 DUSP12 DUSP23 DVL3 DYNC1H1 DYRK3 DZIP1 E2F2 E2F3 E2F5 E2F6 E2F7 EAF1 ECHDC1 EDEM3 EDN1 EEF1A1 EEF1E1 EEF2 EFCAB14 EFHD2 EHD4 EIF2AK1 EIF2B3 EIF3C EIF3D EIF4A1 EIF4A2 EIF4A3 EIF4G2 ELK4 ELMOD2 ELOVL1 EMC6 EMILIN2 ENG ENTPD4 ENTPD6 EP300 EPB41L3 EPHA4 ERAP2 ERC1 ERCC1 ERGIC2 ERGIC3 ERO1A ESPL1 ETFA EZH2 F2 FADS2 FAM131A FAM222B FAM43A FANCD2 FARP1 FASTKD4 FBXL20 FBXW2 FEN1 FERRY3 FGFRL1 FIGN FLAD1 FLII FLNA FMNL3 FMO4 FNDC3A FNDC9 FOXK1 FOXRED1 FOXRED2 FPR1 FSTL1 FTO FXN FXR2 FZD9 GABPB1 GABPB2 GALNT11 GALNT2 GAPDH GAPVD1 GATA6 GATC GATM GBF1 GCN1 GDE1 GDF11 GDPD5 GEMIN5 GEMIN7 GET3 GFM2 GGA3 GGCT GGPS1 GLB1 GLO1 GNAS GNB1 GNG5 GOLGA4 GPAT4 GPATCH1 GPATCH4 GPHN GPI GPM6B GPX7 GRPEL2 GSK3A GSPT1 GSR GTF2I GTF3C1 GTF3C4 GTPBP3 GYG1 GYS1 GYS2 GZF1 H1-2 H2BC12 H2BC5 H3C2 HADHA HAND1 HARS1 HASPIN HAUS6 HCFC1 HELLS HERPUD1 HES1 HGH1 HGS HIF1A HIPK1 HK1 HMGA1 HMGA2 HMGB1 HMGCS1 HNRNPDL HNRNPF HNRNPL HNRNPUL1 HOXD11 HRAS HS2ST1 HSF2 HSP90AA1 HSPA1B HSPA8 HTT HUWE1 HYCC1 IARS2 IBA57 ICOSLG IDI1 IFIT5 IFNB1 IFNLR1 IFRD1 IGDCC4 IGF1R IGF2BP1 IGF2BP2 IGF2BP3 IGHMBP2 IGSF3 IGSF8 IKZF3 IL17RC IL6R IMPDH1 IMPDH2 INPPL1 INTS1 INTS11 INTS14 INTS5 INTS7 IP6K1 IPCEF1 IPO11 IPO4 IPO7 IPO8 IPO9 IRF2BP2 IRS2 IRS4 ISOC2 ITGA3 ITGB5 JAG1 KCNC4 KCTD12 KCTD21 KDELR1 KDM4A KHSRP KIAA0930 KIAA1143 KIAA1328 KIAA1549 KIAA1586 KIDINS220 KIF1C KIF27 KIF2A KIFC1 KLHDC8B KLHL11 KMT2D KPNA5 KPNA6 KREMEN1 KXD1 KYAT3 L3MBTL4 LACTB2 LARP1 LBR LDLR LEFTY1 LGR4 LIMD2 LIN28A LIN28B LLPH LMAN2 LPCAT3 LPGAT1 LPL LRATD2 LRIG3 LRRC20 LRRC40 LRRC41 LRRC47 LRRC8A LSG1 LSM6 LTA4H LYN LZIC MAB21L1 MAGEA12 MAGEA3 MAGEA6 MANSC1 MAP2K2 MAP2K7 MAP4 MAP7 MAP7D1 MAPK1 MAPK6 MARCHF6 MARCKSL1 MARS2 MAT2B MBD2 MBD6 MCAT MCF2L2 MCM4 MCM7 MDM4 MED13 MED14 MED25 MED28 MEF2C MEF2D MFSD8 MGME1 MIB1 MIDN MIEF1 MIEN1 MIER2 MIOS MIPEP MKRN2 MLLT1 MLLT10 MMACHC MMS22L MOB1A MOB1B MOV10 MPG MPND MRM1 MRM3 MRPL12 MRPL37 MRPL47 MRPS11 MRPS24 MRPS33 MSANTD2 MSI1 MSI2 MSN MT-ATP6 MT-CO1 MT-CO2 MT-CO3 MT-ND1 MT-ND2 MT-ND4 MT-ND4L MT-ND5 MTFP1 MTPN MTRR MTSS2 MTUS1 MTX3 MXD1 MYC MYCBP MYO18A MYO1C MYO1E NAA10 NAA15 NAA20 NAA25 NAA30 NAA40 NAA50 NABP2 NACA NAF1 NAP1L1 NARS2 NBPF15 NCAPD2 NCAPG2 NCKIPSD NCOA3 NCOA5 NCOR1 NDRG1 NDUFA10 NDUFAF7 NEDD4 NEK9 NFATC1 NFATC3 NFKBIA NFU1 NHERF1 NHLRC2 NHLRC3 NHSL1 NIPBL NKAPD1 NLE1 NME4 NME6 NOA1 NOL6 NOLC1 NOM1 NOMO3 NOP14 NOP53 NPTN NR2E1 NR6A1 NRAS NRDC NSA2 NSD1 NSMCE4A NSUN2 NT5DC2 NUBP2 NUCB2 NUCKS1 NUDT19 NUP153 NUP155 NUP214 NUP35 NUSAP1 NVL NXN NXT2 OCLN ODR4 ONECUT2 OPA3 OPRL1 ORC4 OSBPL10 OSTM1 OTUB1 OTULINL OXA1L OXNAD1 OXR1 PA2G4 PAAF1 PABPC1 PAFAH1B3 PAFAH2 PAK1 PALD1 PAPOLA PAPSS1 PARP16 PARVB PAX3 PBX2 PCBP2 PCCB PCGF3 PCYT1A PCYT1B PCYT2 PDCD10 PDCD11 PDCL3 PDE12 PDGFB PDGFRA PDHX PDK1 PDLIM5 PDP2 PDPR PDS5A PDZD8 PEG10 PER1 PEX11B PEX6 PFKM PFN1 PGM1 PGM2L1 PGM3 PGRMC1 PHACTR4 PHKA1 PIGG PIGU PIH1D1 PIP4P1 PITHD1 PLAGL2 PLCB3 PLCG2 PLD3 PLEKHA3 PLEKHO1 PLK1 PLXDC2 PLXNB2 PLXND1 PM20D2 PMAIP1 PMF1 PMPCA POFUT3 POLD2 POLL POLR1A POLR1B POLR2A POLR2C POLR2D POLR2H POLR2L POLR3B POLR3D POLR3G POM121 POM121C POP1 POTEG POTEM PPARGC1A PPID PPM1G PPP1R12C PPP1R15B PPP1R16B PPP1R7 PPP2R2A PPP2R5E PPRC1 PRAF2 PRDM1 PRDM4 PRIM1 PRIM2 PRKAA2 PRKAR2A PRKD1 PRORP PRPF19 PRPF8 PRPS1 PRR5-ARHGAP8 PRRC2A PRRC2B PRSS22 PRTG PRXL2A PSD3 PSMD9 PSME3 PSMG4 PTCD1 PTGES2 PTGFRN PTGR3 PTGS2 PTP4A2 PTPN23 PTTG1 PUM1 PUS1 PVR PXDN PYCR3 QDPR QKI QRSL1 RAB10 RAB11FIP4 RAB19 RAB38 RAB3GAP2 RAB40C RABL2A RABL2B RAD18 RAI1 RALB RALGAPB RANBP6 RAP2C RBBP6 RBFOX1 RBFOX2 RBM12 RBM12B RBM19 RBM22 RBM34 RBPJ RCAN1 RCC1L RDH10 RDX REEP4 REPS1 RFC2 RFFL RHBDF2 RHD RHOB RHOG RIMOC1 RIOK2 RIOK3 RNASE10 RNF115 RNF144B RNF40 RNF44 RNFT1 RNMT RO60 RPAP1 RPL12 RPL18 RPL18A RPP38 RPS24 RPS4X RPSA RRAD RRBP1 RRM1 RRM2 RRP1B RRP7A RRP8 RTCA RWDD1 RXRB SACK1G SAFB SALL2 SALL3 SAR1A SC5D SCAF4 SCAF8 SCAMP1 SCAMP3 SCD SCML2 SCRN1 SCYL1 SDAD1 SDR42E1 SEC11A SEC16A SEC23B SEMA4C SEMG2 SEPTIN4 SERBP1 SETD5 SF3B1 SFMBT1 SH3GLB1 SH3PXD2A SIGMAR1 SIKE1 SKI SLC10A3 SLC10A7 SLC11A2 SLC12A7 SLC16A9 SLC19A3 SLC1A4 SLC20A1 SLC25A1 SLC25A12 SLC25A13 SLC25A19 SLC25A24 SLC25A32 SLC25A4 SLC27A2 SLC30A1 SLC30A7 SLC33A2 SLC35F1 SLC35F6 SLC38A1 SLC38A2 SLC38A5 SLC38A7 SLC5A6 SLF2 SMARCA1 SMARCA4 SMARCAD1 SMARCB1 SMARCC1 SMARCC2 SMARCD1 SMC1A SMCR8 SMG1 SMG7 SNAP23 SNRPA SNRPE SNX12 SNX17 SOCS1 SOCS7 SOD2 SON SOX13 SOX9 SP1 SP100 SPATA12 SPCS3 SPN SPR SPRING1 SPRYD4 SPRYD7 SPTBN2 SRCAP SSR1 ST13 STAT2 STEAP3 STIM1 STIP1 STK38 STK4 STRN STX3 SUMO1 SUMO2 SUOX SUPT16H SUPT20H SURF4 SYNE1 SYNE2 SYNGR2 SYNJ2BP SYT1 SZRD1 TAB2 TAF9 TAF9B TBC1D13 TBC1D15 TBC1D19 TBC1D20 TCOF1 TENM3 TERF2IP TES TGFBR1 TGFBR3 TGOLN2 THBS1 THEM6 THOC5 THYN1 TIAM1 TIMCC TIMM23 TIMM50 TIMM8A TIMM9 TJP1 TLCD3A TLN1 TLNRD1 TLR4 TMED4 TMED5 TMEM115 TMEM167A TMEM201 TMEM33 TMEM63B TMEM65 TMTC3 TNFRSF10B TNFSF12 TNFSF9 TNPO1 TNRC6B TOE1 TOMM40L TOR4A TOX3 TPBG TPD52L2 TPM4 TPP2 TPT1 TRABD TRAPPC1 TRAPPC10 TRIM24 TRIM28 TRIM71 TRIP12 TRMO TRMT1 TRNT1 TRUB2 TSC22D2 TSEN15 TSLIG1 TSPAN3 TST TTC9C TTLL12 TUBA1B TUBA1C TUBB TUBB2A TUBB4A TUBGCP2 TUBGCP3 TUT1 TUT4 TXLNA TXLNG TXNL4A TYMS UBA1 UBA3 UBAP2L UBE2A UBE2D2 UBE2D3 UBE2I UBE2M UBE2Q1 UBXN2B UBXN8 UCK1 UCK2 UGT8 UHRF1 UNC13B UNC13D USO1 USP10 USP14 USP15 USP22 USP38 USP47 USP54 UTP15 UTP6 UTRN VAMP3 VCF1 VCL VIRMA VMA22 VPS28 VPS39 VPS41 VPS51 VWA8 WARS2 WASF1 WASL WBP11 WDCP WDR25 WDR26 WDR3 WDR33 WDR4 WDR55 WDR74 WDR75 WLS WNK1 XPO5 XPO7 XRN1 XYLT2 YAE1 YAP1 YEATS2 YIPF3 YLPM1 YOD1 YTHDC1 YWHAE YWHAZ ZBTB37 ZBTB5 ZC3H11A ZC3HAV1 ZC3HAV1L ZCCHC3 ZCCHC9 ZER1 ZFAND4 ZFHX4 ZMYM2 ZNF106 ZNF148 ZNF200 ZNF207 ZNF264 ZNF28 ZNF3 ZNF317 ZNF417 ZNF426 ZNF443 ZNF460 ZNF507 ZNF556 ZNF566 ZNF578 ZNF581 ZNF584 ZNF587 ZNF606 ZNF609 ZNF611 ZNF629 ZNF644 ZNF652 ZNF687 ZNF738 ZNF774 ZNF799 ZNF8 ZNF805 ZNF841
Column: Table_6.xlsx-miR_let_7b_5p-Unnamed_1
Caption: let-7a/b and miR-155; CBFB is target of miR-155, and miR-125b ( Table 3 ; **Supplementary Tables 6**)  Click here for additional data file

Genes (627): ABHD17C ABT1 ACAD8 ACER2 ACOT9 ACTA1 ACTB ACVR1B ADH5 ADIPOR2 ADSL AGO1 AGO2 AGO4 AHCYL2 AHR AIDA AK4 AKAP17A AKAP8 ALDH7A1 AMD1 AMMECR1 AMPD2 ANGEL2 ANKRD17 ANKRD46 ANO6 AOC2 AP1S1 AQP6 AREL1 ARG2 ARID3A ARID3B ARIH1 ARL6IP6 ARL8B ARRDC3 ASCC3 ASPM ASPNAT ATG12 ATG4C ATG9A ATP2A2 ATP2B1 ATP6V1B2 ATP6V1F ATP6V1G1 ATXN2 ATXN2L ATXN7L3 ATXN7L3B AURKB B4GALNT3 BACH1 BAZ1B BAZ2A BCAT1 BCL2 BCL2L11 BCOR BEND4 BIRC6 BMPR1B BNIP3L BPTF BRD10 BRI3BP BSDC1 BTBD1 BUD13 BZW1 C19orf47 C19orf53 C1GALT1 C1RL C1orf21 C1orf210 C2CD4A CALU CAMK2D CAND2 CARHSP1 CASP3 CASTOR2 CBX5 CCNB2 CCND1 CCND2 CCNG1 CCNT2 CCR7 CD276 CD2AP CD55 CD59 CDC25B CDC34 CDC7 CDK6 CDKAL1 CDKN1A CDV3 CELF1 CEP120 CEP135 CEP170B CFL2 CHTOP CLDN12 CLPB CNBP CNOT9 CNTRL COIL COL8A1 COLEC12 COPZ1 COX14 COX6B1 CPA4 CRX CRY2 CRYBG3 CS CSNK2A1 CTDP1 CTPS1 CXCL8 CYP2R1 DDX18 DEGS1 DENND11 DHX57 DHX9 DIABLO DICER1 DIS3L2 DISC1 DNA2 DNAH9 DNAJC28 DNAJC6 DNAL1 DPH5 DSC3 DTX3L DUSP1 DVL3 DYNC2H1 DYRK3 E2F2 E2F6 ECHDC1 EDEM3 EDN1 EEF2 EFHD2 EGFR EGR3 EIF3C EIF4A3 EIF4G2 EMILIN2 EPHA4 ERN1 ERO1A ESPL1 EWSR1 EXPH5 EZH2 F2R FAM13C FAM171A2 FAM222B FAM43A FARSA FBXL20 FBXW2 FERRY3 FIGN FKBP8 FMNL3 FMO4 FNDC3A FNDC9 FNIP1 FOXJ3 FPR1 FXN FZD9 G2E3 GABPB1 GADD45GIP1 GATM GBF1 GCN1 GGA3 GGPS1 GLO1 GLUL GNG5 GOLGA4 GORASP2 GP5 GPAT4 GPM6B GPN1 GRPEL2 GTF2I GTF3C1 GTF3C5 H1-0 H1-3 H2BC12 H2BC18 H2BC21 H2BC5 H4C4 HAND1 HAS2 HASPIN HDAC5 HERPUD1 HMGA1 HMGA2 HMGN2 HNRNPDL HNRNPUL1 HOXA6 HOXB4 HOXC4 HRAS HSF2 HUWE1 IARS1 ICOSLG IFNLR1 IFT56 IGDCC4 IGF1R IGF2 IGF2BP1 IGF2BP3 IKZF3 IL6 IL6R ILKAP INTS12 INTS7 IPO7 IPO9 ITGA3 ITGB3 ITM2B IVD JAZF1 JPH4 KCTD1 KCTD21 KDM6B KIAA0930 KIAA1143 KIAA1328 KIF27 KLHDC8B KMT2D KPNA5 KPNA6 KRAS KREMEN1 KRTAP19-1 LARP1 LEFTY1 LHFPL2 LILRB4 LIMD2 LIN28A LIN28B LIX1L LMNA LRIG3 LRRC20 LRRC37A2 LRRC42 LTA4H LYN MAGEA12 MAGEA3 MAGEA6 MAP2K7 MAP3K1 MAP4K4 MAPK11 MAPK6 MARCKSL1 MARS2 MBD2 MCF2L2 MCM3AP MDM4 MED13L MEF2D MEIS1 MEPCE METTL6 MFSD8 MIB1 MIDN MIEF1 MLLT10 MRPL12 MRPL15 MRPS2 MRS2 MSI2 MT-ATP6 MT-CO1 MT-CO2 MT-ND1 MT-ND2 MT-ND5 MTFR1L MTHFD1 MTUS1 MTX3 MXD1 MYC MYO18A MYO9A NAA20 NAA30 NAA35 NAP1L1 NCBP1 NCKIPSD NCOA3 NDUFAF3 NDUFAF7 NDUFS2 NEFM NEU3 NF2 NFATC2IP NFKB1 NHLRC2 NHLRC3 NID2 NIPBL NKAPD1 NKIRAS2 NME4 NOA1 NOLC1 NOM1 NPC1 NPTX1 NR6A1 NRAS NSD1 NUCB2 NUDT4 NUDT5 NUP155 NUP58 ONECUT2 OPA3 OPRL1 ORAI2 OTULIN OTULINL PAFAH2 PAK1 PALD1 PAQR5 PARP1 PARP16 PAXBP1 PBX2 PCGF3 PCIF1 PDE12 PDE4DIP PDGFB PDLIM5 PDP2 PDZD8 PEG10 PEX11B PEX14 PGM2L1 PGRMC1 PHACTR4 PHF6 PHTF2 PIGN PIK3R1 PKM PLAGL2 PLCG2 PLD3 PLEKHA3 PLEKHO1 PLOD1 PLXND1 PM20D2 PMAIP1 PMPCA PNRC1 POFUT3 POLL POLR2D POLR3D POTEG POTEM POU3F2 PPP1R15B PPP2R2A PRDM1 PREB PRIM2 PRORP PRR5-ARHGAP8 PRSS22 PSMA2 PTGES2 PTP4A1 QDPR QKI RAB11FIP4 RAB13 RAB19 RAB40C RABL2A RABL2B RAD18 RAD21 RANBP2 RAVER1 RAVER2 RBFOX2 RBM12B RBM6 RBMXL1 RDX REPS1 RFC2 RHBDF2 RHD RIMOC1 RIOK3 RNF144B RNF44 RNFT1 RPL30 RPL35A RPL4 RPL9 RPS10 RPS13 RPS15A RPS24 RPS3A RPS4X RPSA RRAD RRM1 RRM2 RWDD1 S100PBP SACK1G SALL3 SAMD4B SAMTOR SAR1A SDR42E1 SEL1L3 SEMA4C SESN1 SESN2 SETD7 SF3A1 SFSWAP SHMT2 SIK1 SKA3 SLC10A7 SLC11A2 SLC12A7 SLC16A9 SLC19A3 SLC20A1 SLC35A4 SLC35C1 SLC35D4 SLC38A7 SLC5A6 SMARCAD1 SMC1A SMCR8 SMG7 SMPDL3B SNRPC SNX17 SNX2 SNX6 SOCS1 SOCS7 SOD2 SP1 SPATS2 SPTBN1 SRSF2 STAT2 STAT3 STK4 STRN STX3 SUMO1 SUOX SURF4 SYNJ2BP SYNPR SYT1 SYVN1 TAB2 TAF5 TAF5L TAF9B TARS1 TBC1D19 TCERG1 TGFBR3 TGOLN2 THBS1 THEM6 THYN1 TMED4 TMED5 TMEM165 TMEM39A TMEM64 TMTC3 TMX2 TNFAIP3 TNFRSF10B TNFSF9 TOMM40L TRAF7 TRAPPC10 TRIM5 TRIM71 TRIO TRMO TRRAP TSC22D2 TSLIG1 TSPAN3 TTC22 TUBB2A TUBB4A TUSC2 TXLNA TXLNG UBA6 UBAP2 UBAP2L UBE2Q1 UBE3C UBOX5 UBXN2B UHRF1 UHRF2 UNK UPP2 USP14 USP35 USP38 USP47 UTP4 VAV2 VCF1 VCL VGLL4 WASL WDR46 WDR6 WIPI2 WNT1 WWP2 YAE1 YOD1 YWHAZ ZBTB37 ZBTB5 ZC3H18 ZC3HAV1L ZCCHC3 ZCCHC9 ZFAND4 ZFP36L1 ZMYM3 ZNF200 ZNF260 ZNF264 ZNF28 ZNF417 ZNF443 ZNF460 ZNF555 ZNF556 ZNF566 ZNF578 ZNF584 ZNF587 ZNF609 ZNF611 ZNF629 ZNF644 ZNF738 ZNF746 ZNF774 ZNF780A ZNF799 ZNF8
Column: Table_6.xlsx-miR_let_7a_5p-Unnamed_1
Caption: let-7a/b and miR-155; CBFB is target of miR-155, and miR-125b ( Table 3 ; **Supplementary Tables 6**)  Click here for additional data file

Paper: PMC8965808 (part 2 of 2)
